Paper: PMC3171987
Source: Rummagene, which extracts columns of genes from supplementary tables. Genes are given as human symbols even where the study used another organism, and not in the table's order.

Column: v1.xml-Table_3-Gene
Genes (7): CACNG2, ITPR1, ATP2B2, CACNA2D2, ATP1A3, CACNB4, DST
